Gene lists read by software from the paper's tables and supplementary files (Rummagene). Names were converted to human gene symbols, whatever the organism studied; row order is not kept.

Genes (7): NIBAN2, CFHR5, MVD, TMEM201, ZNF783, STAB2, SUCLG2
Column: dyv042.nxml--Exposure

Genes (5): TMEM201, TEX14, ZNF783, MVD, CFHR5
Column: dyv042.nxml--Gene_region_CpG

Paper: PMC4588865
